Source: Rummagene, which extracts columns of genes from supplementary tables. Genes are given as human symbols even where the study used another organism, and not in the table's order.

Genes (10): ATG10 ATG12 ATG13 ATG14 ATG5 ATG7 ATG9B MAP1LC3C RB1CC1 WIPI1
Column: cells-11-02262.nxml--Stage
Caption: yeast and fungi. However, homologous proteins in plants and higher mammals have been identified (**Table 3**)  Role of autophagy proteinsATG1ATG13FIP-200ATG6ATG9AATG14LWIPI1-4ATG3ATG4A-DATG5ATG7LC3A,ATG10ATG12ATG16L1/L2

Genes (10): ATG10 ATG12 ATG13 ATG14 ATG3 ATG5 ATG7 ATG9A BECN1 ULK1
Column: cells-11-02262.nxml--Yeast_Proteins

Paper: PMC9329718
